Paper: PMC10284135
Gene lists read by software from the paper's tables and supplementary files (Rummagene). Names were converted to human gene symbols, whatever the organism studied; row order is not kept.

Column: Table_1.xlsx-S1-POT1
Caption: B show the results of the GO and KEGG analyses, while Tables S3 , **S4**  The KEGG enrichment analysis  Click here for additional data file
Genes (2055): NR1H3, PFKP, ZSCAN4, PEA15, ANXA4, CBX1, FKBP8, ATXN2L, DNAJC6, CHFR, TFIP11, PLCG1, HMMR, ARL5B, EHMT1, TPR, GSS, ZBTB48, RALGAPA1, HSP90AB1, ANOS1, HMGN1, MCPH1, PSMA2, GANAB, PLAT, CHMP2B, ATP2B3, EFCAB9, THOC1, LSM8, EZH1, ZNHIT6, HDAC4, DHX35, TERB2, CAND1, NAT10, SLC3A2, H3C6, GNE, RAVER1, AASDHPPT, ZC3H18, CDK15, CDK14, SMC1A, ISG20, PSMA8, MSH4, MAJIN, TRMT5, SMARCE1, PSMB5, G3BP2, SLC25A36, PCK1, ERCC5, ARHGAP21, DEK, PTGES3L-AARSD1, BACC1, FAAP100, ATF6, LRRC25, ATN1, MRPL49, KLF15, IRS4, SMC3, PCNT, E2F6, SLC7A9, ARL4A, ATP5PO, RMI2, GABRB3, SUMO3, NLRP2, AURKA, NAIF1, MAGEA4, THOC7, USF1, SIGMAR1, E2F4, LTA4H, DHX16, TNPO2, TDRD9, FOXH1, PGM1, PDAP1, DOK2, SMARCA5, RPL26L1, API5, CSNK2A2, FXN, DHX15, STAT5A, FOSL2, TNIP2, SGO1, BRSK2, SETD1B, ZNHIT3, HNRNPK, ANXA8L1, SEC24B, FAM50A, EIF3J, NSMCE2, RRP8, BAG3, YY1, RUVBL2, RPA3, NFKB1, BCKDK, RAB32, SENP3, PPM1D, GRHL2, TMED10, ETHE1, HIF1A, LIG1, HSPH1, FKBP6, PROSER2, ELOVL3, DMC1, GMNN, FOXJ3, G3BP1, SMARCAL1, STK16, GTF2A1, PSMD13, BAZ2A, CCNA2, KHSRP, POLA2, MPND, PDXK, REM2, SWI5, CORO1B, C12orf43, POLR1E, PRDX6, PSMD5, UBE2R2, MYOM2, RINT1, HP1BP3, GNL3L, COTL1, PCSK9, CAMKV, RRAS2, KMT2C, LRRC41, HSP90AA1, OTUB1, ZMYM2, TNPO3, RRAGA, EIF5B, GPA33, NCAPG, XRCC3, CSNK1A1L, SENP6, PAFAH1B3, CTCF, ARPC2, AMPD1, TAF2, RPL10, ROCK2, E2F1, FLI1, MMS19, C1orf174, CLASRP, ERCC2, RPS6KA5, U2AF1L4, NEK2, LRWD1, DDX23, H1-1, EFCAB3, RPS6KA4, POLR2I, RPL27A, POLD3, H4C14, VPS18, NUP98, GAMT, LAGE3, ADA2, IP6K3, POMT2, EEFSEC, HABP4, RNF8, REEP5, PARK7, HDAC7, LPIN2, SAP30, RPS10-NUDT3, WDR82, ETS2, CDK9, MAP7, CPNE3, DYDC2, POLM, NOC4L, ADK, FRG1, ATRX, SYNE2, SNX22, SLX4, PAGE5, MYCN, THG1L, H3C8, JSRP1, ZMIZ1, GDAP1L1, FANCE, RAD18, YTHDF1, RPLP1, SEM1, TP53, H4C6, TP73, RBFA, PABPC1L2A, TDRD10, TLN2, NEFL, MALT1, H3C11, PPM1G, PGLS, PAPSS1, IQCH, KLF17, KSR2, AIMP2, TNIK, CNOT2, KCTD15, THEMIS2, USP20, NAMPT, IDH1, PLCD1, SYAP1, CHMP7, POLE3, PHLPP1, ARID3B, PKM, RBBP5, RELA, PARP3, NOL12, TDRKH, RHBDL1, RBBP7, UBR5, MET, AVPR1B, PHGDH, NR2F6, FKBP5, SLC39A10, TRIM15, NCAPD3, PIAS1, ETV1, TKT, ISG15, DOCK2, RIDA, DBNL, RAD52, PIK3C2A, SNF8, KLF5, H4C4, PAX5, PYCR3, XRN1, NME4, NDC80, ARF4, ATRIP, H4C3, ELOVL6, RPS18, TFRC, RAD21, ZMYND11, AAR2, BRIP1, SLTM, LCP2, PSAT1, CDK10, TXNDC17, RPL27, CAMK2G, CLIC1, DNMT3A, HMOX1, CCAR2, RECQL4, TTI2, MAPK1, TERF1, OXCT1, ISCA2, ADSS2, SUN2, RAD51, CDC16, PSMD10, DNAJA4, ACAT2, PIM2, JUND, SRC, NEK4, SUMO1, CCNC, SETX, FANCB, ILKAP, ZC3HAV1L, SENP1, TP53BP1, MXD1, FANCI, ZNF140, TDRD5, RPL23, CDK20, H4C16, MOV10L1, PIAS3, GPS1, VPS36, MAP3K4, TEX2, ALDH3A1, WEE1, CCT2, ANKMY2, GBE1, INO80B, JUNB, VRK2, ACTN1, NELFB, RNF20, AHCYL2, RELB, PDGFRA, ARRDC4, MAPKAPK5, KPNB1, TMX1, SRSF6, HDAC8, APPL1, VRK1, PCNP, RNF113A, TSPYL5, SRSF11, TCHHL1, FRAT2, CNOT4, PSMC3, HIP1, SKIC8, TCP1, POC1B, BRMS1L, TUBB2B, LEMD3, DDX39A, CTAG1A, BABAM1, RPL31, GAGE5, CHTF18, THOC2, POLR1C, FOXP4, ZNF32, LDHB, TAF15, SETSIP, SBDS, PML, RPS2, ABCB7, CSRP1, RAB35, EZH2, PIK3C2G, MYF5, TUBB4A, EPHA6, HHAT, H2BC3, DDX5, ZNF790, EDC3, DHFR, HSP90B1, DDX46, SMC6, PTPN23, ACP1, FOXN3, PDS5A, KLF9, SENP7, EWSR1, IVL, ARL4D, ATF7, HMG20B, AARS1, MLH3, CDK12, DNAJB11, APLF, H2BC1, PDK1, RABL2A, RECQL5, NTRK1, EXOSC6, PIF1, ETS1, KAT2B, ESR1, CGGBP1, TSPYL6, FOXO1, ARF1, POLR2B, CYFIP1, AURKB, GRPEL1, PDK3, MPHOSPH6, BMP2K, SUN1, AKR7A3, NXNL1, FOXJ1, UPF1, SF3B4, SAE1, DCLRE1B, UGDH, YTHDF2, GATA5, EPAS1, TSPY8, MTA1, KLF4, RRM1, XPO1, SUDS3, TMEM109, VPS25, SRM, CACNA1B, NPM1, CPNE2, TOP1, MPZL1, SIMC1, IL1RN, CFL1, DMAP1, GAK, KHDRBS1, OSBPL9, SENP2, APAF1, NCDN, PHYKPL, EGR1, CCDC43, GMPS, NLGN4X, PAFAH1B1, PLCL1, TXNIP, CDK11A, TNFRSF6B, AR, XAGE2, PARL, KCTD16, DSG2, FLCN, PDCD4, PIR, RPAIN, ARID1A, RHBDL2, ERCC3, FOSB, PABIR1, ANXA5, OSBPL11, XBP1, PGM2, ZBTB44, CDC25B, STX10, TPI1, ZNF208, SLC7A8, DNTT, ARPP21, SMARCC2, AHNAK, PRPSAP2, TRIM28, LCK, STRADA, TMSB10, ELOVL2, CCM2, RIC8A, RAB38, NSMCE4A, SRP14, PSME3, NUDT14, RCC2, XRN2, DLST, RNF4, GNL1, DKC1, PRDX4, SLC7A10, NUMA1, GNMT, CHEK2, KLF8, DHX36, YWHAZ, PTMA, SLC7A6, PRKAR2A, MAST1, SIRT3, CDC27, RBL2, IWS1, STX6, MVK, LIG3, PIK3C3, LRRC40, NHP2, NEXMIF, WRNIP1, ZNF837, PDLIM2, PALM, POLR1B, NR2F2, NRIP1, ANAPC1, NUP107, NHEJ1, RPL10A, SLC25A33, VAMP5, PURA, HNRNPU, DNA2, POLD1, H4C11, PRPS1L1, PACSIN3, VAMP2, UAP1, MITF, RPN2, ZNF497, TEAD1, CERS1, ERH, RPL13, FOXO4, PAF1, GPATCH1, NCBP1, FES, PC, ARHGAP20, HMGB2, PHLPP2, USP39, ZKSCAN4, TPT1, FANCA, HNRNPC, TMPRSS13, REPIN1, CHD8, RAB1B, CEP85, MAZ, RPS28, GPATCH4, VPS54, NAGS, TEAD4, RPLP2, NADK, LGMN, WDR4, DNAJA2, EIF2AK4, ORC1, DCTN2, ZNF148, PFKL, MUS81, PKLR, DOC2B, DDX17, ABCC12, RAD54B, RPL36, RPAP1, HAGH, CSTF2T, BHLHE40, TAGLN2, WRN, SNRPD3, TGFBRAP1, PKIB, EPHA4, C9orf78, CAPRIN1, TBCD, LASP1, PPME1, VAMP1, JAK2, EIF5A, RABGEF1, PAXIP1, TUBB1, PA2G4, DARS1, PLCH2, ITGAX, CNPPD1, TEP1, DUSP10, USP7, ABCC8, POLE4, PPP1CC, UIMC1, XRCC6, DRC4, KMT5B, PCMT1, CLPB, PSMA1, WDR31, CNOT12, RPS16, FBXO22, IRAK1, CDK16, PLK1, ZC3H13, PLCD4, DPYSL3, IFRD2, AARSD1, MT1X, PIK3CD, GLI2, ESRRA, UROS, SMARCA1, FOXN1, DLG4, RTL6, RBBP8, CARS1, GAS2L1, GATA6, CD7, HDAC3, OCM2, TSEN54, SULT1B1, SPA17, ETAA1, HSPA4, NFAT5, RPS23, ECT2, GDAP1, ATF2, ANP32E, BRMS1, ARPC5L, ERMP1, RNF7, SLC7A13, FPGS, PRPS2, BDKRB2, FANCL, NFATC1, POLH, E2F5, STIP1, CSNK2B, DDX21, FH, RCC1, KLF1, COCH, HNRNPM, ALDH1A1, SNRPD1, C1QBP, ESR2, PCP4, MAP4K2, DHX40, DDX50, ACTR3, MYC, TREX1, FEN1, RUVBL1, MBD3, GSTZ1, SYNCRIP, RYR2, NOSIP, TRIM16, RAD54L, ACTR3B, NUDT21, TDP1, LGALS1, PITRM1, EIF2B3, POLD4, SMG7, DDX19B, DLAT, UPF2, PDE1B, PYM1, CCT8, PDCD6, PAICS, FERMT3, KARS1, ATR, PPP2CA, MTF2, MACROD2, HAT1, CLSPN, C1D, OPHN1, VAMP4, CDK11B, TFEC, FAAP24, RTN3, RBM33, CSTF2, LRATD2, RABIF, SEPHS2, CAMK1D, PMS1, GPKOW, PSMB8, OLA1, NSMCE1, RMI1, ZBTB16, MBD2, KPNA2, RING1, EID3, SH3GL2, RBM14, XRCC5, HNRNPCL1, ARMC6, HYOU1, ASS1, MZF1, ADPRH, PPP1R7, RPS27A, ARID3A, MRE11, RHPN1, CTC1, COP1, KIAA1191, LDHA, EFCAB7, DHFR2, HSD17B10, ETV4, TADA1, PRP4K, REV3L, PLCB4, HHATL, PIK3CB, SYK, YRDC, TTI1, TAF9, RTCB, CCNE2, H4C12, ZNF451, WARS1, KLF7, PPM1K, SNRNP70, TDRD3, EPHX2, SNRPA1, ASF1B, MAD1L1, TREX2, RPS19, HNRNPA0, TSPYL1, MCM3, BCL7B, LRR1, MIS18BP1, EIF4A2, SUPT5H, RPS4Y2, PRMT1, EEF1D, PGD, TFE3, RBX1, SLC25A6, DDX39B, WDR38, AKR1A1, INO80, REST, MEI1, RPP25, NAA20, ALDOA, TRIM23, PRPSAP1, HGD, SRRM2, ABCC4, GSPT1, YWHAB, VRK3, RTEL1, PAX8, POLR2D, ANAPC7, PSKH1, ARHGAP15, TRIM22, PPM1N, ATF1, CDK1, AMPH, RABL2B, TOPBP1, OPA1, HEXIM2, ARHGDIA, WDR5, CTCFL, MARCKS, BCAP31, DARS2, HIC1, ASNS, SUMO2, COQ8B, YES1, PES1, ABCC10, MCRS1, MDH1, WT1, KLF6, CAMK1G, FOXL2, EFTUD2, USP50, CHTF8, SLC7A7, RPS8, PIPOX, ZSWIM7, FOXD2, ANXA1, DNAJC11, MCM6, SLX4IP, WFS1, MED13, FOXP2, TBCA, FABP2, PARP4, TWF2, PABPC4, USP33, NSMCE3, FKBP3, UBE2A, PAXBP1, TNNC2, GAR1, RPS6, HEXIM1, HDAC2, DBN1, MDC1, TEX13A, E2F3, PNKP, LRSAM1, HK1, ARL4C, BMP7, NIPSNAP1, HDAC1, TUBB8, EXO1, SP110, HMGB3, SNW1, SNRNP40, FHL1, CCDC137, ACTB, PIGK, SOAT1, ZMIZ2, HNRNPD, RYK, RAP1A, LRCH1, SIRT5, EPB41L1, ADA, RFC2, RAD51B, LSM7, YBX3, HDGFL3, RBKS, PRPF31, SIN3B, TFAP2C, SMCHD1, CDKL2, SIRT6, NR2F1, TEAD2, FBH1, BANP, CBFB, TUBE1, GATA1, EDN2, FOSL1, ST6GAL1, ANAPC4, USP9X, RPA2, ZNF414, CHAMP1, ARHGAP35, H4C2, FAM131B, CALM1, PPP1R1B, ZCCHC7, CCDC32, SH3YL1, PLCL2, USP8, PRKAR2B, RPS17, UAP1L1, PEBP1, FOXJ2, PPP1R17, ARHGAP10, PASK, EP300, ABCC5, CALML3, GMIP, ARHGAP12, DNAJB1, TCEAL7, H3C2, PIAS4, CKB, NR2C2, H4C9, SETD1A, PRMT3, CDC45, TF, CDKN1A, TRAPPC4, TLN1, TOP2A, ABCC9, RPL34, SLC25A5, CSNK1G2, DAP3, NSFL1C, PTPN5, APEX1, SMG6, ATP5PB, SDHA, HAAO, HMGN2, CRYBB1, RPS7, TMEM201, RRAGD, TSR1, THOC6, APOBEC3F, KIFBP, RAB5C, POLD2, KASH5, KLHDC4, ATG16L1, CHMP4A, MLX, RPRD1B, CDK2, LRATD1, DST, SMARCC1, RAPGEF3, CALD1, SERPINB12, CMTR1, SIRPD, GAP43, ATAD5, ACYP2, CHMP4B, SIN3A, PIK3CG, CALM2, RAC1, LEMD2, OSGEPL1, SLX1A, CARM1, S100A7, AKR1B10, HELB, SLC25A19, TDRD6, KMT2B, SDF2L1, PLOD1, SIRT4, BUD23, DDX24, CSNK1G3, PDK4, CEBPA, ELOVL1, SEC16A, CCT4, ACTR8, TSPY2, ADSS1, PHF20L1, RPS21, TFAP2B, TDRD7, RBBP4, HMGA1, TPRKB, CDC37, PITX1, ORC4, PRX, TBC1D15, PAGE2, HLTF, PPP2R1B, NEK6, CABP4, CDK19, LSM11, DPP3, SCGB1C1, FOXO3, PPM1E, RPA1, NFRKB, PRKCQ, H4C8, NCBP2L, MORC3, ERCC4, MARK3, KCTD17, MAP3K3, NAA30, ROCK1, PRDX1, ETFA, LPIN3, DCLRE1C, ABRAXAS1, UBTFL1, RAB29, CPPED1, DOT1L, TOR1AIP1, MAT2B, SLC7A5, FOXO6, ALYREF, TRPC5, JAZF1, ZNF281, H2AX, UTY, MAPK8, PDCD2, PSPH, KCNS3, KDM4A, FUS, MRM2, ANXA2, BCCIP, DHX32, SMC5, CHN2, RNF222, ZFP36L1, NONO, RUNX2, GRWD1, CLIC3, CEBPB, AZGP1, CCNB1, MAP3K1, TSPY10, MSH2, DCX, CMPK1, UBE2B, ATG16L2, MTREX, TTBK1, USF2, RGMA, SRSF9, DPY30, ARPC5, ACAD10, MED13L, SERBP1, ARF3, FGFR4, RBBP9, FARSA, MDN1, CERK, FXR2, MAPK14, TAL1, DOLPP1, E2F2, BRCA1, RPS4Y1, UBXN1, ATM, USP18, UTRN, H4C1, TRAP1, ACTR2, ORC3, NIPBL, KEAP1, TRPS1, IGF2BP2, LRRK1, XRCC2, AFAP1L2, MYH10, RPL19, MRPL34, RAD9A, IGF2BP1, MRTO4, ARRB1, POC1A, RNF10, BET1L, ZEB2, DNMT3B, RPS11, RGS14, LONP1, ZFP42, PLCG2, CSNK1E, CSE1L, H3C1, TDRD1, HSPA6, EIF4B, RAD51C, MAP4K3, DNAJA1, RAD51D, SEC61A1, MYOG, NAP1L1, RBM15B, TINF2, MSN, CDC20B, SULT1C2, POLE, PTMS, DMD, FOXM1, RNF40, NBN, DYDC1, LRIF1, EME1, DUT, ABCC1, S100P, DSCC1, DNPH1, S100A8, PLOD2, H3-4, ENAH, BOD1L1, RPS20, SH3BP1, GFPT2, YY2, PNKD, TUBB4B, AHR, SMG1, ZNF703, CRK, BNIP1, BIN2, TAGLN, RAB10, TNIP1, ISCA1, CALML6, TERF2, MSH6, RFC1, NFX1, ELOVL7, PLCB2, TEN1, FOS, MAX, VCP, CEP131, TFEB, RFC4, MCCC2, SET, ZNF827, DHX38, ARRDC3, LPIN1, BRD2, DIP2C, VDR, SMARCA2, TERT, STAT3, DNAJC8, SAP30L, KMT2A, ATP1A1, NANS, HNMT, TFAM, MED12, LSG1, PHAX, HMBOX1, FBP1, ZGRF1, NUDCD2, FOXN2, RNASEH2A, MEN1, APEH, RPS27, ORC5, STX8, ARID4A, NAA15, UBA1, DBF4B, PSKH2, MED31, VAMP3, SND1, CDC20, SART3, NABP2, MAP2K7, YWHAQ, MYO1C, THOC3, SHMT1, AHCYL1, DHX37, PRMT2, ASH2L, NOP9, PRKD2, HUS1, MCM3AP, ANKLE1, NACA, ALPL, USP15, CDKN2B, SYDE2, NSUN2, RNF2, RAP1GDS1, GCSH, PARP2, DDX1, RPL12, KDM4B, CCT7, CTNNA1, MADD, GATA2, PGS1, TBC1D10A, IDH3A, ISYNA1, SUV39H2, POLL, DDX3X, SSB, PSMD12, NAA10, RECQL, AP2A2, TSPYL2, ANGPT4, CCNL1, UBTF, ABCC6, PNPO, MORC4, PAK5, DHDDS, CDC73, HNRNPA2B1, HOXA3, BZW1, RAB6A, H3C4, AKT1, CBX3, AARS2, TBX1, THOC5, MAPK15, MSH3, CCDC9, NEK8, ARRDC5, PSMD6, TMSB4Y, SORL1, H3C3, ASPG, LANCL2, UPF3B, MED14, NAF1, FOXD4, MCM4, PSMD8, PPP6R3, CHAF1B, GLDC, PLCB3, REL, RPN1, TALDO1, KDM6A, TOP3A, RFPL3, HNF4A, TCF7, H2AC16, SCYL1, BARD1, CASP7, DQX1, SMG5, SUV39H1, UCHL1, KDM1A, MYOCD, SCRN2, NCBP2, CALML4, HIP1R, STK26, PRPF19, RAD51AP1, USP22, PUS7, SPHK2, PPARG, BUB3, LMNB1, PRPF4, CPSF6, JUN, NOP10, HSPA4L, PABPC1L2B, RPL21, STAG1, PCBP1, PPM1F, PSMA7, PDK2, H4C13, MAPK3, PTGES3, POR, ILF2, TFAP2A, HMGB1, NUCLEOLIN, AKIRIN1, LRRN1, AIPL1, CCNE1, PPP1R10, MOV10, H3-3A, PINX1, PPP1CB, SUZ12, OSGEP, KLF12, CSNK2A1, MCM5, ABCC3, RBL1, RASGEF1C, PPP2R1A, GMDS, GAPVD1, HNRNPA1, CNST, IQSEC3, EDF1, CPSF4, CDK8, DHX8, HELZ, CHN1, VPS28, MYF6, SNRPB, GREM1, THRAP3, CTBP1, UFSP2, DHX9, MKI67, LRRC59, AMPD3, H4C5, TBX2, ATP6V1A, RSBN1L, POU5F1, DTYMK, ADISSP, GAPDH, PRKCB, NUFIP1, SAP30BP, MARF1, RAD50, PABPC1, POLR2G, ZBTB9, LGALSL, SOX5, DNMT1, VGLL4, PRPF38A, WDR5B, RAD17, CDK17, NFATC2, PLCD3, RPS10, CIRBP, NUDC, AHSA1, GET4, CSNK1A1, CDC23, MACROH2A2, XRCC1, CAMK1, LIG4, CCNT2, TUBB3, RAB7A, H2AC1, GLG1, CDK18, ARHGEF28, RAD1, PRKDC, IRF1, SULT4A1, INO80E, FOXR1, SF1, PKMYT1, EPS8L1, TOX4, TUBB, MXI1, TCOF1, DNAJC9, RPS4X, NAA35, PFDN1, YBX1, FBL, MYO10, ARRDC2, PRDX3, SCLY, CABP1, DDX3Y, FOXP1, KMT5C, PLCH1, TUBB6, PHF1, YTHDF3, SEC61A2, NOL3, HINT2, MAP3K5, NOS3, STOML2, POLDIP3, WIPI2, MSH5, CDCA8, TERF2IP, PRPS1, LRCH3, ELAVL1, DDB1, KRT10, MECP2, SFPQ, TSPY4, ARHGAP26, MRPS11, ARRDC1, PIK3R4, AHCY, OGG1, RAB9A, STUB1, CENPF, RTN4, XRCC4, SOCS1, NFKB2, VIRMA, RPS27L, ARV1, IFITM1, PPP1R2, STAG2, IPO5, CFAP58, ATP2A2, TEX13B, MCM7, PNCK, MPG, SYNE1, ABCB6, ACTR3C, PLCZ1, CCNQ, TRIP13, GTF3C3, SP140L, RAD21L1, SKP1, CCNL2, ERCC1, ABCF1, POMT1, ILF3, RGS3, HDAC9, PI4K2B, CSNK1D, IPO13, SHFL, CCT5, NR5A1, NFE2L3, TRIM47, TSSC4, PLCB1, TP53RK, TBPL1, HAGHL, FANCF, CTSC, FOXK1, ACD, HMGN3, IPO8, GATAD2B, HRG, TSPYL4, KLF3, MAP4, FANCG, SMAD3, PHYHD1, PPP1CA, MUTYH, RBMY1A1, RPL17, ATP5F1A, SMARCA4, ENSA, HMGN4, SARNP, AK1, CHD7, CASK, PMS2, PIN1, FANCM, TEAD3, KDM6B, ACY1, SLC7A11, EIF4A1, MT3, SMU1, GNL3, DHX33, LRCH2, KIF13B, NR2C1, VPS39, MACROH2A1, GTF2A2, SSRP1, CHMP4C, ATP2B1, TENM3, TNKS, TELO2, CKAP4, ORC2, TRIM7, UGP2, ARL14, LRRC63, RB1, FANCD2, HDGFL2, RACK1, ARHGAP27, NAT16, ARF6, EIF5A2, SP1, GATA3, RRAGB, PACSIN1, HDGF, MASTL, SUPT16H, CDC25A, PRKCSH, RFC3, SP3, CREBBP, DAW1, SNCG, CCT6A, TRMT1, C1orf35, TFAP4, SEC63, MYEF2, DNAJC3, REV1, RPS14, STING1, BAIAP2L1, ARL11, ACLY, INCENP, MACF1, FANCC, ACOT7, TERB1, PNMT, PIK3C2B, MAP2K3, PARP1, MED18, MECOM, DCLRE1A, SYDE1, CACYBP, GTF2B, CALM3, ASF1A, POLE2, CFTR, ATP5F1B, PPP6C, MAP3K2, GATA4, RPS15A, SPO11, RPL26, DBNDD1, ABCC11, CCT3, RIF1, PLCE1, TOP2B, MED12L, NASP, PRMT5, RFC5, FOXF2, TCEA1, CEP164, PSMB6, NAA11, ATAD2, NUDT18, RCOR1, ELOVL4, RPSA, TNKS2, ARHGAP45, PEX5, BET1, ATAD2B, PCNA, RBM8A, CREB5, ANP32B, APPL2, EIF3G, EMD, GPR52, SERPINH1, C19orf53, SETDB1, PRDM16, TRAPPC2B, SIRT1, CDK13, TFPT, RPAP3, GLI1, CRYGS, RHBDL3, RAD23B, EIF4H, EIF4A3, PRMT6, CTAG2, RAB7B, USP21, CYLC2, ENO2, AMPD2, SNRPE, RRAGC, DUSP22, MYH9, ABCC2, ACTR5, TCF7L2, ARHGAP9, WDHD1, FOXN4, AKAP8, UBE2M, PSMD11, HMGN5, HMG20A, ARHGEF18, PSMB11, PTPRG, ELP1, GPATCH8, PRIM2, CSNK1G1, CHD5, SLF1, NT5DC2, RTF1, PBRM1, NDOR1, ELOVL5, MLH1, IKZF1, CTNNB1, COG3, KAT2A, HCLS1, LGALS7, CENPO, UEVLD, CSTF3, GIGYF2, HLCS, NABP1, SHQ1, LYPLA1, HMGA2, PIK3CA, TOMM34, FGFR3, UBE2I, ARID4B, TUBB2A, RARRES2, OGFR, PPP2CB, RPRD1A, HSPA1A, UBXN2B, PHPT1, MYB, YWHAG, PRIM1, CRYM, UBE2D3, LRRIQ4, TSPY1, ARF5, LYAR, CLK3, CYP2E1, YWHAE, NEK7, WRAP53, CDK5, SLC6A12, UPF3A, PIAS2, SIRT2, GINS3, PGRMC1, FUBP1, AIFM1, PALB2, LRRC18, TDRD12, TSG101, SP100, H3C7, BRCA2, IVD, TNNC1, MAPK12, RACGAP1, FZR1, H3C10, ARHGAP23, CBX5, MAGOHB, IDO1, POLR1A, MICA, GEN1, IGF2BP3, CTTN, DLG2, MCM2, PDS5B, CALML5, LEO1, ABCD1, RPL23A, BCL11A, CCNT1, EIF5, TOP3B, FOXP3, EVL, TTBK2, RPS6KB2, DCK, RHPN2, PIGN, RAB9B, CHEK1, POLA1, STN1, H4C15, CABP2, NVL, DHX34, HOXA7, CTAG1B, TNIP3, TARDBP, AASS, CAMK2A, LARP7, TBL1X, FBXO21, SOD2, USP2, POLR2E, KIF4A, TRAPPC2, INO80C, DUSP11, WHR1, TBX15, FOXK2, PRMT7, KMT2D, GIGYF1, PEPD, SP140, VAMP8, ORC6, OR2H1, ALDH2, KLF2, RB1CC1, PRKD1, ZGPAT, SFR1, ARHGAP42, PAK4, PRKD3, PACSIN2, PARM1, BLM, SNAI1, TRIP10, SENP5, BASP1, DAXX, PSMC4, DMPK, CTDP1, KDM4C

Column: Table_1.xlsx-S2-gene
Caption: B show the results of the GO and KEGG analyses, while Tables S3 , **S4**  The KEGG enrichment analysis  Click here for additional data file
Genes (631): HOXB2, WNT16, ADAM33, ITGA5, CD58, CENPU, LGR6, DNAI3, SLC7A3, CD163, STEAP3, SRPX2, OSMR, FOXJ1, DEPDC1B, PLBD1, HJURP, HOXD11, MRC2, LDHA, HK3, DPP4, AQP1, MMP13, TUBB6, HOXD9, ALDH1A3, PKIB, NIBAN1, TNFAIP6, PTTG1, NAMPT, CLCF1, HOXB4, LRRC36, ERP27, TNFRSF11B, CENPF, FMOD, CCL20, PLA2G2A, CAPN6, CXCL8, MDK, GPR82, CD248, S100A12, ARSJ, HOXB7, GALNT3, CRYGD, FABP7, MEOX2, DYNLT5, H1-4, GJC1, RPL39L, CKAP2L, CXCL9, BGN, BDKRB2, RSPH4A, HOXC13, FAM181A, LGALS3, CHI3L1, TGFBI, EPCIP, GLI1, LUM, MX1, CDCA8, KISS1R, HOXA2, NDC80, HBA1, NHLH1, ESCO2, FBLN5, CDC45, CFAP100, SLPI, PDLIM4, E2F8, NKX2-5, CASP4, SELL, LGALS1, SLN, CISH, TNFAIP8, ESM1, MET, HPSE2, TRIM67, S100A9, CDKN2C, LOXL2, GJB2, TIMP1, STAC, MYO1G, CLEC5A, SLAMF9, KCNIP2, RHBG, ABCC3, FCGBP, SCNN1B, RARRES1, VIM, CDC6, VEGFA, ASPN, DGKK, IL1R2, KIFC1, TSPAN31, GPR65, MSR1, IGF2BP3, APOL4, PLP2, EGFR, FKBP9, LTF, F5, CFAP45, HASPIN, TYMP, G0S2, EMILIN2, SDC1, AQP5, DES, CDCA2, ANXA2, ASF1B, KRT75, DPEP1, AURKB, CYTL1, ADAMDEC1, KIF20A, PLAU, IL13RA2, CARD16, RUNX1, GDF15, BUB1, TEKT1, MYZAP, MYBL2, IBSP, MMP11, TXLNB, RARRES2, FN1, NEIL3, PODNL1, CHODL, WDR62, LYZ, CLIC1, IL2RB, PRAME, HOXC11, F13A1, GPRC5A, CA3, GZMA, MYBPH, EN2, RGS22, TSTD1, NTS, HLA-DQA1, LHX5, TCEA3, SERPINA3, NCMAP, MMP14, WFIKKN2, FOSL1, ORC1, UBE2C, BIRC5, DMRTA2, TENT5B, E2F7, SH2D2A, HOXA1, ANPEP, SKA3, RHOD, TWIST1, TEAD2, HP, CHRNA9, SAA1, ARAP3, SLC11A1, SFRP4, TDO2, CDK1, H2AC20, OSR2, CFAP107, PITX1, OTP, STRA6, SKA1, MMP1, CHAF1B, PLEKHA4, HAMP, SOD2, PBK, MXRA5, TPX2, IL1RAP, CYP27B1, MYOD1, CRABP1, MARCO, ALOX5AP, TMT1B, SIX6, LIF, ALDH3A1, MAP1LC3C, MAP3K7CL, DIRAS3, CDKN3, TACC3, TNC, H4C3, SLC34A2, ASPM, NPY2R, HOXA3, PTX3, ADAMTS3, NCAPH, MCUB, DDIT4L, ULBP3, HSPA6, SHCBP1, SHROOM3, C1R, CCL5, TYMS, IGFBP3, ROR2, XKR8, LCTL, RASSF9, NCAPG, JCHAIN, SHOX2, SERPINH1, RNASE2, CLIC6, PLEK2, GTSE1, CCL18, COL4A1, POLQ, DEPDC1, E2F2, FPR2, CD70, CTHRC1, PDGFD, KIF4A, FAM20A, COL15A1, IQGAP3, TOP2A, TREM1, WDR38, AREG, CSF3, C6orf15, AKAP14, SPP1, PXDNL, RDH10, KIF18A, CFH, BEST4, GAS2L3, ENPEP, CFI, RASSF10, SERINC2, LCK, SPINK8, SLC43A3, FSTL1, CDC20, IRX5, TUBA1C, AEBP1, HOXC6, HLA-DQA2, THBS1, HS3ST3B1, CFAP73, PRRX2, RIBC2, DRC1, B3GNT7, COL1A2, HAND2, BARX1, DLX2, MSN, NOX4, TAGLN2, FGFBP2, NPNT, PSRC1, SPOCD1, LOXL1, OCIAD2, TMEM154, NOS2, RAD54L, RRM2, APOL1, COL5A2, DLGAP5, CACNG2, PLA2G5, LAMB1, AQP9, COL1A1, COL6A3, CA9, FBLN7, ERCC6L, ADAMTS20, SPRY1, PCLAF, WEE1, EYA4, PDCD1LG2, PLAC8, HOXC10, DLK1, SPRY4, CSTA, PDLIM1, EXOC3L2, GBP5, IDO1, SPC24, ADGRE2, TCAF2, IGFBP2, MEST, IGF2BP2, LILRB3, C1S, NUF2, ANXA1, SMIM3, CXCL10, SPON2, CEP55, MELK, EVC2, COL5A1, OTOS, MGP, FABP5, CRYBG1, RBP1, COL4A2, SEPTIN14, SEC61G, NKX6-1, CRABP2, TSPAN2, TEAD3, KIF14, NDST4, HOXA7, DKK1, HOXA6, PLAUR, FBLIM1, TTK, NNMT, TGFB2, PHLDA2, CCDC8, IL2RA, S100A11, NKX3-2, TLR8, PLAT, SEMA3F, MMP7, CENPE, MMP12, HOXB3, FNDC1, JHY, SLC18A3, LRRN4CL, PRICKLE3, EXO1, OAS1, TFF3, MFAP2, GPX8, PRF1, RTP5, GAL, HOXA9, F2RL2, NEK2, KCNN4, PINLYP, COL6A2, SOCS3, STC1, TRPM8, IGF2, CLEC18B, COL2A1, SPAG4, SERPING1, FCGR3A, SLC47A2, CXCL11, CDC25C, TOM1L1, FOLR1, EN1, CP, SLC16A3, RAB38, GZMH, BUB1B, S100A8, METTL1, BCL2A1, SERPINE1, IL7R, RAD51, HMMR, CLSPN, ADAMTS7, KIF2C, COL8A1, ABCA4, APOBEC3B, C6orf141, CFAP144, HGF, OASL, FCGR2B, GBP1, RGS16, GPR157, MOXD1, RAB42, DTL, LOXL4, HLA-DRA, BRIP1, HOXA11, PCOLCE, RAB32, SLC2A10, POSTN, KDELR3, LSP1, HSPG2, IL4I1, DLX5, ROPN1L, FKBP1C, CHRNA1, CD3D, MMP9, KIAA0040, SPATA18, PLSCR1, APCDD1L, TAFA3, GRB14, DSG2, TEX26, S100A4, EFEMP2, ACTG2, CD3E, IL6, HOXC4, FOXM1, ASB5, TK1, SOCS2, PDPN, HOXD13, HOXD10, TMEM71, SNAI1, ISG20, STIL, FBXO17, CD48, CAVIN3, TEAD4, NSUN7, ADGRE1, KRT18, IL1RN, OIP5, VASN, NTRK1, TTR, EMP3, HOXA10, SGO1, CMKLR2, ACTN1, CCNA2, VNN2, CDK4, SEL1L3, FAM111B, CACNG5, LEMD1, ZNF474, RAB34, SACK1D, CDCP1, CALHM6, C2orf66, CXCL13, CFAP161, GSX2, AURKA, ZMYND10, HOXC8, CELSR1, ANGPT2, H2BC11, VAV3, CSMD3, C1RL, LOX, DPYD, SP8, FCGR3B, SLAMF8, HOXB13, OTX1, KCNE4, TNFRSF12A, BCAT1, AOX1, KLHL4, PI3, MMP19, PRLHR, STEAP1, GJD3, SAA2, FLNC, CCNB1, HPD, SECTM1, COL3A1, ADAM12, KLHDC8A, ITGB3, TBX1, CENPK, HOXA5, MARCHF9, ETV7, CCER2, TFPI2, PIMREG, FAM81B, MEDAG, CENPA, TROAP, EMILIN3, CCNB2, HTRA3, EIF3CL, LILRA5, S100A3, ARL9, CKS2, H3C2, FAM110C, CXCL6, SH2D4A, C7orf57, ESPL1, ADGRE5, CCN4, HFE, H3C10, CHI3L2, HOXB8, TNMD, SOCS1, HOXC9, RASEF, SHISAL2B, SERPINA1, EEF1AKMT3, TGM5, ADM, PTPN7, CD101, CD2, CD93, DRAXIN, KIF23, PDZK1IP1
